Source: Rummagene, which extracts columns of genes from supplementary tables. Genes are given as human symbols even where the study used another organism, and not in the table's order.

Genes (7): GAPDH, CAPZB, RALBP1, SPON1, PKM, CALR, P4HB
Column: 92-6602594a.nxml--Unnamed_0
Caption: primers and predicted sizes of the resulting PCR products for qRT–PCR are shown in **Table 1**  Primer pairs for quantitative RT–PCR analysisIGHMSPON1PKM2IGKCP4HBCALRCAPZBRablaRALBP1SERPINFGAPDH

Paper: PMC2361773
